Paper: PMC11351254
Source: Rummagene, which extracts columns of genes from supplementary tables. Genes are given as human symbols even where the study used another organism, and not in the table's order.

Column: 12944_2024_Article_2248.nxml-Table_2-Nearest_Gene_s; 12944_2024_2248_MOESM1_ESM.xlsx-Table_S2-Unnamed_7
Genes (6): APOE BUD13 MTNR1B PEPD CETP APOA5

Column: 12944_2024_2248_MOESM1_ESM.xlsx-Table_S1-Unnamed_13
Genes (59): GLP1R LIPG SLC30A8 ZPR1 CETP APOA1 GCK SCARB1 TOMM40 HNF1B RGL3 APOE ATXN7 FADS1 GDAP1L1 SPTBN1 RREB1 SDF2L1 HLA-B CDKAL1 GLIS3 UBXN2B GCKR LIPC FTO CYP11B2 RBM47 CACNA1D TRPS1 ABCA1 ATG16L1 KSR2 CD36 CMIP CCDC18 TM6SF2 LPL MTNR1B VARS1 DOCK7 ATP2B1 APOB SND1 UVSSA BRAP CHLSN KCNQ1 GIPR RNF213 APOA5 HECTD4 MLXIPL CNNM2 LPA DGKB BUD13 ZKSCAN1 ARHGAP42 APOC1

Column: 12944_2024_2248_MOESM1_ESM.xlsx-Table_S3-Unnamed_5
Genes (12): CD36 ZPR1 TM6SF2 RREB1 RGL3 CETP APOE APOB APOA1 GCKR HLA-B RNF213

Column: 12944_2024_2248_MOESM1_ESM.xlsx-Table_S6-Unnamed_9
Genes (6): BUD13 APOC3 APOA1 ZPR1 APOA5 APOA4
